Paper: PMC9697267
Source: Rummagene, which extracts columns of genes from supplementary tables. Genes are given as human symbols even where the study used another organism, and not in the table's order.

Column: molecules-27-07694.pdf-1-Gene
Genes (6): CAV1 GAPDH S100A9 B2M SIRT1 ABCB5
